Gene lists read by software from the paper's tables and supplementary files (Rummagene). Names were converted to human gene symbols, whatever the organism studied; row order is not kept.

Genes (827): A1BG, ABCC3, ABRACL, ACAA1, ACADVL, ACAT1, ACP1, ACSL4, ACTB, ACTG1, ACTN4, ACTR3, ADAM9, ADCYAP1, ADI1, AFDN, AGRN, AGTRAP, AHI1, AHNAK, AKAP7, AKR1C1, AKR1C3, ALDH3A2, ALDOA, AMBP, AMOTL2, ANKH, ANO6, ANXA11, ANXA2, ANXA3, ANXA4, ANXA5, ANXA6, ANXA9, APCS, APEX1, APH1A, APLP1, APOBEC2, APRT, AQP1, ARF6, ARFGEF3, ARG2, ARL4A, ARL6IP5, ARMC10, ARPC3, ARPC5, ARRDC1, ARSL, ASS1, ATF3, ATP1A1, ATP2A3, ATP2B1, ATP5F1C, ATP5MC3, ATP5PB, ATP6AP1, ATP6V0B, B2M, B4GALT5, BACE2, BAIAP2L1, BAMBI, BCL10, BDH2, BEX1, BEX2, BICC1, BIRC3, BLVRB, BTF3, BTG1, C12orf75, C14orf132, C1orf198, C2CD4A, C3, CA2, CACNA2D1, CALM2, CAMK2B, CAPG, CAPN1, CAPN2, CARHSP1, CASP4, CAST, CAV2, CBX3, CCDC50, CCDC6, CCL2, CCN1, CCN2, CCND1, CCT2, CD151, CD200, CD24, CD2AP, CD44, CD47, CD58, CD59, CD74, CD99, CDC42, CDC42EP1, CDC42EP3, CDK18, CDKN1A, CDKN1C, CDKN2B, CELF4, CFB, CFL1, CFLAR, CFTR, CHGA, CHGB, CHI3L1, CHMP2B, CHMP4B, CIRBP, CITED4, CLDN1, CLDN10, CLDN3, CLDN4, CLDN7, CLGN, CLIC1, CLINT1, CLMN, CLTB, CMPK1, CMTM7, CMTM8, CNDP2, CNIH4, CNN3, CNTN1, COX4I1, COX5A, COX6B1, COX7B, COX7C, COXFA4, CPB1, CPE, CPLX2, CRB3, CREB5, CRMP1, CRP, CRYAB, CRYBA2, CST3, CTNNA1, CTNNAL1, CTNND1, CTSD, CTSH, CTSS, CTTN, CX3CL1, CXADR, CXCL1, CXCL16, CXCL2, CXCL6, CXCL8, CYB5A, CYBA, CYCS, CYP3A5, DAB2, DAB2IP, DAZAP2, DBN1, DCDC2, DCTPP1, DDAH2, DDX52, DEFB1, DEPP1, DHCR24, DHRS2, DHRS3, DIAPH1, DLK1, DMKN, DNAJB9, DNAJC12, DNPH1, DPM3, DPP6, DSC2, DSG2, DUSP1, DUSP23, DUSP26, DYNLT1, EDIL3, EDN1, EEF1A2, EFNA1, EGFL7, EGFR, EGR1, EIF3M, EIF4E2, EIF4EBP2, EIF6, ELAPOR1, ELF3, ELL2, ELMO1, EMC10, EMP2, ENAH, ENO1, ENO2, ENPP2, ENY2, EPB41L3, EPHA2, EPHB2, EPHB6, EPS8, ERBB2, ERBB3, ERGIC1, ERO1A, ERO1B, ERP29, ERRFI1, ETFA, ETHE1, EZR, FABP5, FAM174B, FAM3B, FARP1, FBLIM1, FDFT1, FEZ2, FILIP1L, FKBP11, FLNA, FLNB, FLRT2, FLRT3, FNBP1L, FNDC4, FSTL3, FTH1, FUT3, G6PC2, GAD2, GALNT3, GAS6, GBP2, GBP3, GCH1, GDF15, GDI1, GJA1, GMNN, GNAI1, GNAO1, GNAS, GNG12, GNG2, GNG4, GNG5, GOLM1, GPRC5B, GPX3, GRB7, GSTK1, GSTP1, GYPC, H3-3B, HADH, HAX1, HDGF, HEBP1, HEBP2, HES1, HES4, HHEX, HIF1A, HIP1R, HKDC1, HLA-A, HLA-B, HLA-C, HLA-DPB1, HLA-DRB1, HLA-DRB5, HLA-F, HMGA1, HMGB1, HNMT, HNRNPA0, HNRNPA2B1, HNRNPAB, HNRNPDL, HNRNPK, HOMER2, HOPX, HSD17B14, HSD17B2, HSPB1, HSPB8, HSPG2, HYI, IAPP, ICAM1, ID2, IDH2, IDS, IER2, IFFO2, IFITM2, IFITM3, IFNGR2, IGFBP2, IGFBP3, IGFBP5, IGFBP7, IL32, INA, INS, INSIG2, INSM1, IQGAP2, IRF6, ISL1, ITGA1, ITGA2, ITGA3, ITGB1, ITGB6, ITGB8, JPT1, JPT2, JUN, JUP, KCNJ6, KCNK3, KCNMA1, KIAA1217, KIF1A, KIF5C, KIFC3, KLF3, KLF5, KLF6, KNOP1, KRT17, KRT18, KRT19, KRT23, KRT7, KRT8, KRT80, KRTCAP3, LAD1, LAMB2, LAMB3, LAMC1, LAMC2, LAMTOR2, LARP6, LASP1, LBH, LCN2, LDHA, LDLRAP1, LEPROTL1, LGALS1, LGALS3, LGALS4, LITAF, LMNA, LMO4, LMO7, LMTK3, LPP, LRG1, LRPAP1, LRRFIP1, LSR, LURAP1L, LY6E, LYPD1, LYPLA1, LYPLA2, MAFB, MAL2, MALL, MALSU1, MAML2, MAN1A1, MAP1B, MAP1LC3A, MAP4, MAPRE3, MARCHF5, MARCKSL1, MAT2B, MEIS2, MGAT4B, MGLL, MLXIPL, MMP15, MMP7, MPST, MRPL14, MRPL15, MRPL52, MSN, MT-ND3, MT1E, MUC20, MVP, MYH9, MYL12A, MYL12B, MYL6, MYO10, MYO1C, MYO1E, MYO3A, MYRF, NAMPT, NCEH1, NCF2, NCK2, NCOA7, NDUFA6, NDUFS5, NECTIN2, NEDD9, NEK6, NEURL1, NEURL3, NEUROD1, NFIB, NFKBIA, NFKBIZ, NHSL3, NIBAN2, NINJ1, NKX2-2, NMB, NOP10, NOTCH2, NOVA1, NPDC1, NR0B1, NR5A2, NRCAM, NTN4, NUAK2, NUCB2, NUTF2, OCIAD2, OCLN, OLA1, ONECUT2, OSMR, OTULINL, P4HTM, PABPC1, PACSIN2, PAIP1, PAK2, PAK3, PAM, PAPSS2, PARD3, PARD6B, PARM1, PARVB, PAWR, PAX6, PCBP1, PCP4, PCSK1, PCSK1N, PCSK2, PDE3B, PDE4DIP, PDHA1, PDK3, PDLIM1, PDLIM3, PDLIM4, PDLIM5, PDLIM7, PDZK1IP1, PEBP1, PEG10, PEMT, PERP, PFDN4, PFKFB3, PFKP, PFN1, PFN2, PHB1, PHLDA2, PHYHIPL, PIEZO1, PIGR, PIK3AP1, PKIB, PKN2, PLCXD3, PLD3, PLEKHJ1, PLLP, PLOD2, PLPP2, PLSCR1, PMEPA1, PNMA2, PODXL2, POLD4, POLR1D, PON2, PPDPF, PPIA, PPIC, PPM1K, PPP1CA, PPP1CB, PPP1R11, PPP1R13L, PPP1R14B, PPP1R15A, PPP1R1A, PPP4C, PRDX1, PRDX4, PRG4, PROM1, PRRC2C, PRSS22, PRSS23, PRSS8, PRUNE2, PSMA4, PSMB10, PSMB2, PSMB8, PSMB9, PSME1, PSME2, PTMA, PTP4A2, PTP4A3, PTPRF, PTPRK, PTPRN, PTTG1IP, PYCARD, QPCT, QSOX1, RAB10, RAB11FIP1, RAB20, RAB25, RAB32, RAB3B, RAB3C, RAB5IF, RAB9A, RAC1, RALY, RAMP1, RAN, RASEF, RASSF7, RBBP8, RBM17, RBM47, RBM8A, RBP1, RBP4, RBPMS, RCAN2, RCN2, RELB, REST, RGS16, RGS3, RGS4, RHOB, RHOC, RHOD, RHOV, RHPN2, RIPK2, RNF181, RNF213, RNF5, RPL15, RPL22L1, RPL37, RPL7, RPS19, RPS27L, S100A10, S100A11, S100A13, S100A14, S100A16, S100A6, SAMD11, SAR1B, SAT1, SCAMP5, SCD, SCG2, SCG3, SCG5, SCGB2A1, SCGN, SCNN1A, SCTR, SDC2, SDC4, SDCBP, SEC11C, SEL1L3, SEMA3B, SEMA6A, SEPHS2, SEPTIN9, SERBP1, SERINC2, SERPINA1, SERPINA5, SERPING1, SET, SEZ6L2, SF3B6, SFT2D1, SH2D4A, SH3BGRL3, SH3BP4, SHROOM3, SIL1, SINHCAF, SLC12A2, SLC16A7, SLC22A17, SLC25A23, SLC25A3, SLC25A5, SLC30A8, SLC36A4, SLC38A1, SLC44A4, SLC4A4, SLC75A1, SLC7A2, SLPI, SMAD3, SMARCC1, SMC5, SMOC1, SMPD1, SMS, SNAP25, SNRPE, SNX10, SOCS1, SOD2, SORBS2, SOX4, SOX9, SPATS2L, SPINT1, SPP1, SPRING1, SPTAN1, SPTBN1, SPTSSA, SRI, SRRM1, SRSF2, SRSF3, SRSF7, SSB, SSR4, SSTR2, ST14, ST3GAL6, STAP2, STK17A, STMN1, STMN2, STX1A, STX7, STXBP1, SUB1, SUDS3, SVIL, SVIP, SYNGR1, SYNGR2, SYP, SYPL1, SYT13, SYT4, SYT5, SYT7, SYT8, TACC1, TACSTD2, TAGLN2, TANK, TAPBP, TCEA3, TCEAL2, TCIM, TEAD2, TERF2IP, TES, TESC, TFF3, TFG, TFPI, TFPI2, TGFB2, TGIF1, TGM2, TIMM8B, TIMP1, TINAGL1, TJP1, TM4SF1, TMBIM1, TMC6, TMED3, TMEM123, TMEM176A, TMEM176B, TMEM183A, TMEM50A, TMEM51, TMEM54, TMEM63A, TMEM98, TMOD1, TMOD3, TMSB10, TMSB4X, TMX4, TNFAIP2, TNFAIP3, TNFRSF12A, TNFSF10, TNIP1, TPD52, TPD52L1, TPGS2, TPM1, TPM4, TRAF4, TRAP1, TRIM47, TRIP10, TRIP6, TRPV6, TSHZ2, TSPAN15, TSPAN6, TSPAN8, TSPO, TST, TTR, TUBB, TUBB4B, TXN, TXNDC17, TYMP, UCHL1, UGCG, UGP2, UQCRC1, UQCRFS1, UQCRH, VAMP8, VCAM1, VDAC2, VGF, VGLL4, VPS37B, WDR1, WFDC2, WFS1, WNT4, WTAP, WWC2, WWTR1, XBP1, XRN2, YBX1, YBX3, YWHAB, YWHAE, YWHAZ, ZBTB20, ZFP36L1, ZNF292, ZYX
Column: mmc3.xlsx-ductal-Gene

Genes (671): A4GALT, ABI3, ABL2, ACE, ACTB, ACTR2, ACVRL1, ADAMTS4, ADGRF5, ADGRL4, ADRM1, AFAP1L1, AGT, AIG1, AKR1C1, ALDH1A1, ANGPT2, ANGPTL2, ANKRD11, ANXA5, AP1M2, AP2S1, APLP1, ARAP3, ARF1, ARHGAP17, ARHGAP18, ARHGAP29, ARHGAP31, ARHGDIA, ARHGDIB, ARPC2, ARPC5L, ARRDC2, ASPHD1, ATOX1, ATP1B1, ATP1B3, B2M, BAX, BCL6B, BEX2, BNIP2, BRI3, BRK1, BST2, C12orf75, C1orf21, C1orf54, CALCRL, CALM1, CAP1, CARD8, CAV1, CAV2, CAVIN1, CBLB, CCDC50, CCDC85B, CCT2, CCT6A, CD24, CD320, CD34, CD44, CD55, CD63, CD9, CD93, CDC37, CDC42EP5, CDCP1, CDH5, CDK17, CEBPD, CEP170, CFL1, CHGA, CHGB, CHPF, CKB, CKS2, CLDN3, CLDN4, CLDN5, CLDN7, CLEC14A, CLEC2B, CLIC1, CLIC2, CLIC4, CLU, CMTM3, CNIH4, CNRIP1, COL4A1, COL4A2, COMMD6, COMTD1, COXFA4, COXFA4L3, CP, CPE, CRB3, CREM, CRIP2, CST3, CSTB, CTHRC1, CTNNA1, CTNNB1, CTRB2, CTSB, CUTA, CXCR4, CYYR1, DAB2, DAD1, DDR1, DDX39A, DDX5, DEGS1, DESI2, DHRS3, DIPK2B, DLC1, DLL4, DMKN, DNAJA1, DNAJB6, DNAJC12, DNAJC8, DOCK4, DOCK6, DOCK9, DSG2, DSP, DUSP6, DYNLT1, DYSF, E2F4, EEF1A1, EEF1A2, EFNA1, EGFL7, EGR1, EHD4, EIF1, EIF2B2, EIF2S2, EIF3I, EIF4A2, EIF5A, ELAPOR1, ELF3, ELK3, EMCN, EMP1, EMP2, ENG, EPCAM, EPHX1, ERBIN, ERG, ERH, ERO1B, ESAM, ESM1, ETS1, ETS2, F2R, F2RL3, FABP4, FABP5, FAM167B, FAM3B, FAM43A, FAR2, FBXO2, FCHO2, FERMT2, FES, FEZ2, FGD5, FHL3, FHOD1, FKBP11, FKBP1A, FLI1, FLT1, FLT4, FOSL1, FRMD4B, FSCN1, FSTL1, FXYD2, FXYD5, G3BP1, GALNT3, GAMT, GASK1B, GATA2, GATM, GBP4, GIMAP4, GIMAP6, GIMAP7, GJA1, GMFG, GNAI2, GNAS, GNG11, GNG5, GPR4, GPRC5B, GPX2, GPX3, GSN, GSTM3, GSTO1, GYPC, H1-10, H2AZ1, H3-3B, HAUS1, HBP1, HDAC1, HDAC7, HECW2, HES1, HEY1, HLA-E, HLX, HMGB1, HMOX2, HNRNPA2B1, HNRNPA3, HNRNPF, HOOK1, HOOK2, HOPX, HOXB2, HOXB5, HOXB6, HPN, HRH1, HSPA8, HSPB1, HSPG2, HTRA1, HYAL2, ICAM1, ICAM2, ID3, IER2, IER3, IFI16, IFI27, IFITM1, IFITM2, IFITM3, IFNAR1, IGFBP4, IGFBP7, IKBIP, IL15RA, IL3RA, ILF2, ILK, IMP3, INSR, IPO11, IRF1, ISG15, ITGA5, ITGB5, ITM2A, ITM2C, ITPRIP, IVNS1ABP, JAK1, JUP, KBTBD2, KCNK3, KCNMA1, KCNN3, KCTD20, KDR, KIF1A, KIF21A, KLF2, KLF3, KLF7, KNOP1, KRT18, KRT19, KRT7, KRT8, KTN1, LAMA4, LAMB1, LAYN, LCN2, LCP2, LGALS1, LGALS3BP, LIMS2, LRRC32, LRRC8A, LSM6, LUZP1, LXN, LYL1, MACF1, MAL2, MAP1S, MAP7, MAPRE2, MARCHF3, MARCKS, MARCKSL1, MBP, MCAM, MCUR1, MDK, MEF2C, MEST, MGST1, MGST2, MGST3, MLXIPL, MMP1, MMP24OS, MMRN2, MRPL16, MRPL17, MRPS2, MSN, MT-ATP6, MT-CO1, MT-CO3, MT-ND3, MT-ND4, MT1F, MYADM, MYCT1, MYL12A, MYL12B, MYL6, MYO1E, N4BP3, NAA38, NDST1, NECAP2, NENF, NES, NEUROD1, NFE2L2, NFKBIA, NFKBIZ, NHERF1, NHERF2, NKX2-3, NNMT, NOP10, NOTCH1, NOTCH4, NQO1, NRIP1, NRP1, NRP2, NTAN1, NUCB2, NUCLEOLIN, ODC1, OPTN, OSTF1, P2RY6, P4HTM, PA2G4, PAK2, PAK3, PALLD, PAPSS2, PARP14, PARVB, PASK, PCBD1, PCBP1, PCP4, PCSK1N, PCSK2, PDCL, PDE4B, PDE4DIP, PDGFB, PEA15, PEBP1, PECAM1, PERP, PFDN2, PFN1, PGF, PHLDB1, PIM3, PKIG, PLAAT4, PLEKHG1, PLEKHO1, PLOD1, PLOD2, PLP2, PLPP1, PLPP3, PLS3, PLVAP, PLXNA2, PLXND1, PMP22, PNP, PODXL, POLR2E, POLR2L, POMP, PPFIBP1, PPIA, PPM1G, PPP1R12A, PPP1R15A, PPP1R18, PPP2R2A, PRDM1, PRDX1, PRDX4, PRELID1, PRKCH, PROCR, PRRC2C, PRSS22, PRXL2A, PRXL2B, PSMA6, PSMA7, PSMB2, PSMB5, PSMC1, PSMD7, PTGES3, PTMA, PTPN12, PTPRB, PTPRE, PTPRF, PTPRG, PTPRN, PTRH2, PTTG1IP, PXDN, QPCT, RAB11FIP1, RAB17, RAB25, RAB31, RAB3B, RAC1, RAI14, RALA, RALB, RAMP1, RAMP2, RAMP3, RAN, RAP1A, RAP1B, RAPGEF1, RAPGEF4, RAPGEF5, RARA, RARRES2, RASD1, RBM17, RBM22, RBM47, RBMS1, RBP1, RBP5, RCAN3, RDX, RFLNB, RGCC, RHOA, RHOBTB3, RHOJ, RIPOR1, ROBO4, RPL3, RPS27L, RSU1, S100A13, S1PR1, SASH1, SCG2, SCG3, SCG5, SCGN, SCP2, SDC4, SDE2, SEC11C, SEC14L1, SEC62, SEMA3F, SEMA6B, SEPTIN7, SERPINA1, SERPINB1, SERPINB6, SERPINE1, SERPINH1, SERTAD1, SEZ6L2, SF3B2, SGCE, SH2B3, SH2D3C, SH3BGRL3, SH3BP5, SH3GLB1, SHANK3, SHC1, SHE, SHISA5, SIL1, SIN3B, SLC1A5, SLC22A17, SLC25A3, SLC2A3, SLC43A3, SLC44A2, SLFN5, SMAD1, SMAGP, SMIM22, SMOC1, SNAPC2, SNRK, SNX10, SNX3, SNX8, SNX9, SOCS3, SON, SOX17, SOX18, SOX4, SPARC, SPHK1, SPINK1, SPINT1, SPINT2, SPRY1, SPRY4, SPTBN1, SQSTM1, SRGN, SRP14, SRSF2, SRSF3, SSR4, ST14, STARD10, STC1, STC2, STING1, STOM, STXBP6, SULF2, SVIL, SWAP70, SYP, SYPL1, SYT4, TACSTD2, TAGLN2, TAMALIN, TC2N, TCEAL9, TCF4, TCP11L2, TESC, TGFB1I1, THBD, THBS1, TIE1, TIPE1, TJP1, TM4SF1, TM4SF18, TMED3, TMED4, TMEM109, TMEM140, TMEM176A, TMEM176B, TMEM204, TMEM233, TMEM255B, TMEM37, TMEM50A, TMEM88, TMEM9, TMOD1, TMOD3, TMSB10, TMSB4X, TNFRSF14, TNFRSF4, TOMM22, TP53I11, TPM3, TPM4, TRPV2, TSPAN12, TSPAN14, TSPAN4, TSTD1, TUBA1B, TUBA1C, TUBA4A, TUBB, TUBB4B, TUBB6, TUSC3, TXNDC9, TXNIP, UACA, UBB, UBC, UBE2D3, UBE2J1, UBE2L3, UBTD1, UCHL1, UCK2, UPP1, UTP11, VAMP5, VAMP8, VAT1, VEGFA, VGF, VIM, VSIR, VWF, WASF2, WDR1, WFDC2, WWTR1, XBP1, XPR1, YBX3, YES1, YPEL2, YWHAB, YWHAE, YWHAH, YWHAZ, ZEB1, ZFP36L2, ZYX
Column: mmc3.xlsx-endothelial-Gene

Genes (894): A2M, A4GALT, ABCA5, ABLIM1, ACAT1, ACSL3, ACTA2, ACTB, ACTG1, ACTN1, ACTN4, ADAMTS12, ADAMTS2, ADAMTS4, ADCYAP1, ADGRG1, ADH5, AEBP1, AFAP1, AHNAK, AIG1, AK4, AKAP12, AKAP9, ALCAM, ALDH1A1, ALDH3A2, ALDOA, ANGPTL2, ANKRD65, ANO6, ANPEP, ANTXR1, ANTXR2, ANXA1, ANXA5, ANXA6, AP1M2, AP2M1, AP2S1, APLP1, APOD, ARF1, ARF4, ARFGEF3, ARHGDIA, ARHGEF2, ARID5B, ARL5A, ARL6IP5, ARLN, ARPC2, ASPHD1, ASRGL1, ATP1B1, ATP1B3, ATP5MG, ATP6V0B, ATP6V0E2, AZIN2, BACE2, BAG2, BAIAP2L1, BASP1, BCAM, BEX1, BEX2, BGN, BMP1, BMP8A, BNIP3L, BST2, BTF3, BTG2, BUD23, BZW1, C11orf24, C11orf96, C12orf57, C12orf75, C19orf53, C1R, C1S, C2CD4A, C2CD4B, C3, CADM1, CALD1, CALHM2, CALU, CAMK2B, CAP1, CAPZB, CAV1, CAVIN1, CAVIN3, CBLB, CBR1, CCDC102B, CCDC80, CCL26, CCN4, CCNI, CCT2, CD14, CD24, CD248, CD276, CD82, CDC37, CDC42EP3, CDCP1, CDH1, CDH11, CEBPB, CERCAM, CFH, CFL1, CHGA, CHGB, CIAO2A, CITED2, CKAP4, CKB, CLCN3, CLDN10, CLDN3, CLDN4, CLDN7, CLEC11A, CLIC1, CLIC4, CLU, CMTM3, CMTM8, CNIH1, CNIH4, CNN2, CNN3, CNPY4, CNTN1, COL12A1, COL15A1, COL16A1, COL18A1, COL1A1, COL1A2, COL3A1, COL4A1, COL4A2, COL5A1, COL5A2, COL5A3, COL6A1, COL6A2, COL6A3, COL7A1, COL8A1, COMP, COMTD1, COQ8A, COX17, COX7C, COXFA4L2, COXFA4L3, CP, CPA1, CPB1, CPE, CPLX2, CRABP2, CRB3, CRISPLD2, CRLF1, CRTAP, CTHRC1, CTRB2, CTSB, CTSC, CTSK, CTSL, CXADR, CYB5A, CYB5R3, CYBRD1, CYGB, CYP1B1, CYRIB, CYTH3, DAD1, DCBLD2, DCDC2, DCN, DCTD, DDIT4, DDR1, DDR2, DEGS1, DEPP1, DHRS2, DHRS7, DKK3, DLC1, DLK1, DMKN, DNAJC12, DPT, DRAP1, DSE, DSG2, DSP, DUSP14, DUSP26, ECM1, EDNRA, EEA1, EEF1A1, EEF1A2, EEF1B2, EEF1D, EEF2, EEIG1, EFEMP1, EFEMP2, EFNA1, EGLN3, EHD2, EIF3I, EIF4A2, EIF5A, ELAPOR1, ELF3, ELK3, ELL2, EMC10, EMILIN1, EMP1, EMP3, ENG, ENO1, ENPP2, EPCAM, EPHX2, EPS8L2, ERCC1, ERGIC3, ERICH5, ERO1B, ERP29, EVA1B, EZR, F2R, FADS1, FADS2, FAM114A1, FAM20C, FAM3B, FAP, FBLIM1, FBLN1, FBLN5, FBN1, FBXO2, FBXO32, FERMT2, FGF7, FGFR1OP2, FHL1, FHL2, FHL3, FKBP10, FKBP7, FLNA, FMOD, FN1, FN3K, FNDC3B, FOXA2, FRMD6, FSCN1, FSTL1, FUCA1, FXYD2, G0S2, G6PC2, G6PD, GAD2, GALNT3, GAMT, GAPDH, GARS1, GATM, GC, GCH1, GCHFR, GEM, GFPT2, GGT5, GNAS, GNG11, GNG4, GOLT1A, GOLT1B, GPI, GPNMB, GPX2, GPX3, GPX8, GSTA1, GSTO1, GTF2I, GYPC, H2AZ1, HACD3, HDHD3, HDLBP, HES4, HEYL, HID1, HINT1, HIPK2, HLA-A, HM13, HMGN3, HOOK1, HOOK2, HOXB2, HOXB6, HPN, HSD11B1, HSPA1B, HSPA8, HTRA1, HTRA3, IAPP, ICA1, ID3, IFI16, IFITM1, IFITM2, IFITM3, IGFBP3, IGFBP4, IGFBP5, IGFBP6, IGFBP7, IKBIP, IL11, ILK, IMPDH1, INAFM1, INHBA, INS, INSIG1, ISG15, ISLR, ITGA1, ITGA5, ITGB1, ITGB1BP1, JADE1, JAK1, JOSD2, KANK2, KCNK3, KCNMA1, KDELR1, KDELR2, KDELR3, KDF1, KDM5B, KIF1A, KIF21A, KIF5C, KLF9, KRT19, KRT7, KRT8, KRTCAP3, LAGE3, LAMA4, LAMB1, LAMC3, LAPTM4A, LAPTM4B, LARP6, LCN2, LDHA, LGALS1, LGALS3, LGMN, LHFPL6, LIMA1, LIMCH1, LIMS1, LITAF, LLGL2, LMBRD1, LMNA, LMO4, LOX, LOXL2, LRP1, LRRC32, LRRC59, LSM4, LSR, LTBP1, LTBP2, LTBP4, LUM, LXN, LY6E, LYZ, MAGED1, MAGED2, MAL2, MAN1A1, MAP1A, MAP4, MAP7, MAPK13, MARCKS, MBNL2, MBP, MCRIP2, MDFI, MDH2, MDK, MEDAG, MEIS2, MESD, MFAP2, MFAP4, MFGE8, MGAT4A, MGP, MGST3, MICAL2, MLF2, MLXIPL, MMP11, MMP14, MMP2, MORF4L1, MORF4L2, MPG, MPZL1, MRAS, MRC2, MRGPRF, MRPS6, MSANTD3, MSC, MSN, MSRB3, MT-ATP6, MT-ATP8, MT-CO1, MT-CO2, MT-CO3, MT-CYB, MT-ND1, MT-ND2, MT-ND3, MT-ND4, MT-ND4L, MT-ND5, MT2A, MUC1, MUC13, MXRA8, MYADM, MYDGF, MYH9, MYL12A, MYL9, MYO3A, MYOF, NACA, NAP1L1, NAV2, NAXE, NBL1, NDFIP1, NDN, NDRG2, NEURL1, NEUROD1, NFIC, NHERF1, NHERF2, NICOL1, NID1, NID2, NIFK, NOTCH2, NOTCH3, NPC2, NPDC1, NPM1, NPTX2, NR1H2, NR2F1, NR2F2, NR3C1, NREP, NRP1, NTM, NTMT1, NUDT14, OCIAD2, OCLN, OLFM2, OLFM4, OSBPL8, OST4, OSTC, P3H1, P4HA1, P4HA2, P4HA3, P4HB, P4HTM, PABPC1, PAFAH1B3, PAG1, PAK3, PALM2AKAP2, PANX1, PARM1, PARP1, PARVA, PATJ, PAX6, PCBD1, PCBP1, PCDH17, PCOLCE, PCP4, PCSK1, PCSK1N, PCSK2, PDCD4, PDE3B, PDE4DIP, PDGFRB, PDIA5, PDLIM2, PDLIM4, PDLIM7, PDPN, PDZK1IP1, PEA15, PEBP1, PEG10, PELO, PEMT, PERP, PFN1, PGAM1, PGK1, PHLDA1, PHLDA2, PHLDA3, PHLDB1, PHYHIPL, PKIB, PKIG, PKM, PLA2G1B, PLAAT3, PLAT, PLAU, PLAUR, PLCXD3, PLEKHO1, PLIN2, PLIN3, PLK2, PLOD1, PLOD2, PLOD3, PLPP1, PLS1, PLSCR4, PLTP, PLXDC2, PMP22, PODXL2, POLD4, POMP, POSTN, PPA1, PPFIBP1, PPIB, PPIC, PPL, PPP1R18, PPP1R1A, PRDX1, PRDX6, PRKG1, PRR16, PRRX1, PRSS22, PRUNE2, PSMA5, PSMA7, PTDSS1, PTGES, PTK7, PTMA, PTMS, PTPA, PTPRE, PTPRF, PTPRN, PTPRN2, PXDN, QPCT, QPRT, RAB11FIP1, RAB17, RAB25, RAB31, RAB34, RAB3B, RAB3C, RAB7A, RACK1, RAI14, RAN, RAP1A, RAP1B, RAP1GAP, RARRES1, RASD1, RASL12, RASSF7, RBM47, RBMS1, RBP4, RCAN3, RCN1, RCN3, RECQL, REG1A, REG3A, RER1, REXO2, RGS10, RGS9, RHOA, RHOG, RNASE1, RND3, RNF128, RNF24, RNH1, RPH3AL, RPL10, RPL12, RPL14, RPL19, RPL22L1, RPL28, RPL29, RPL35A, RPL39, RPL5, RPLP0, RPLP1, RPLP2, RPS14, RPS15A, RPS18, RPS19, RPS23, RPS3, RPS5, RPS7, RRAGA, RSU1, RTL8C, RTN3, RUNX1, S100A13, S100A16, S100A4, S1PR3, SCAMP5, SCD5, SCG2, SCG3, SCG5, SCGB2A1, SCGN, SCYL1, SDC4, SDCBP, SEC11A, SEC11C, SEC13, SEC23A, SEC31A, SEC61G, SELENOF, SELENOM, SELENOS, SELENOT, SEPTIN11, SEPTIN6, SEPTIN7, SERINC2, SERPINA1, SERPINB1, SERPINE1, SERPINF1, SERPINH1, SERTAD1, SEZ6L2, SFRP2, SFT2D1, SGCB, SGPP2, SH3BGRL3, SH3GL1, SH3GLB1, SH3KBP1, SH3PXD2B, SH3YL1, SHC1, SHMT2, SHTN1, SIL1, SLC16A1, SLC16A3, SLC1A5, SLC25A3, SLC25A4, SLC25A6, SLC29A4, SLC2A3, SLC30A8, SLC37A4, SLC38A4, SLC39A13, SLC7A2, SMIM14, SMIM22, SMIM24, SMIM3, SNAI1, SNAI2, SNAP25, SNRPB2, SNX10, SNX6, SNX9, SORBS2, SORBS3, SORT1, SPAG16, SPARC, SPART, SPATS2L, SPHK1, SPINK1, SPINT1, SPINT2, SPOCK1, SPON1, SPON2, SPP1, SRA1, SRM, SRPX, SRPX2, SSR3, SSR4, ST14, ST3GAL6, STARD10, STBD1, STEAP1, STMN1, STMN2, STXBP1, STXBP6, SUB1, SULF1, SULF2, SURF2, SUSD2, SVIP, SYDE1, SYNE2, SYNGR2, SYP, SYT13, SYT4, SYT5, TACSTD2, TAGLN, TBX3, TCEAL2, TCEAL9, TEAD2, TECR, TESC, TFF3, TFG, TFPI, TGFB1, TGFB1I1, TGFB3, TGFBI, TGIF1, THBS1, THBS2, THY1, TIMP1, TIMP3, TLN1, TM4SF1, TM4SF4, TMED9, TMEM125, TMEM165, TMEM176A, TMEM176B, TMEM204, TMEM37, TMEM45A, TMEM45B, TMEM59, TMEM98, TMOD1, TMSB10, TNFAIP6, TNS1, TOM1L1, TP53RK, TPBG, TPD52, TPI1, TPM2, TPM4, TPT1, TREM1, TRPV2, TSC22D1, TSPAN13, TSPAN3, TSPAN4, TSPAN9, TSTD1, TTR, TUBA1C, TUBA4A, TUBB, TUBB6, TUSC3, TYMP, UACA, UBTD1, UFM1, UNC5B, UXT, VAMP8, VASN, VCAN, VCL, VGF, VIM, VMP1, VOPP1, VSTM4, VWA5A, WFDC2, WFS1, WIPI1, WNT4, WNT5A, YBX1, YIPF3, YWHAB, YWHAH, ZEB1, ZEB2, ZFP36L1, ZKSCAN1, ZYX
Column: mmc3.xlsx-activated_stellate-Gene

Genes (44): ANGPTL2, ATP1B1, BGN, BMP1, C11orf96, CAV1, CAVIN1, CHGB, CLU, COL1A2, COL4A2, COL5A3, COL6A2, COXFA4L2, CRISPLD2, EDNRB, EIF1B, EPCAM, GAPDH, GBE1, HEYL, HIF1A, HK1, IFI16, JUNB, LDHA, LGALS1, MAP3K20, MT-ND4, MYL9, NID1, PALM2AKAP2, PRKG1, RND3, SEPTIN7, SLC25A3, SMIM3, SMTN, SPINT2, TGFB1I1, TREM1, VASN, VIM, ZFP36L1
Column: mmc3.xlsx-quiescent_stellate-Gene

Genes (326): A2M, ACER3, ACP5, ADAM28, ADAMDEC1, ADAP2, AHNAK, AIF1, AKR1A1, ALOX5AP, AP2M1, AP2S1, APBB1IP, APOC1, APOE, ARAP1, ARHGAP18, ARHGAP30, ARPC4, ARRB2, ASAH1, ATF5, ATP6V0C, ATP6V0D1, ATP6V1F, B2M, B3GNT2, BCL2A1, BID, BNIP3, BST2, C1QA, C1QB, C1QC, C1orf162, C3AR1, C5AR1, CAP1, CAPG, CASP1, CCDC88A, CCL18, CCL3, CCL3L1, CCL4, CCL4L2, CCR1, CCRL2, CD109, CD14, CD163, CD24, CD300A, CD300C, CD37, CD48, CD53, CD68, CD74, CD83, CD86, CD9, CEBPB, CELF2, CERT1, CLCN7, CLEC2B, CLEC7A, CMTM3, CNDP2, CNPY3, CORO1A, CORO1B, CORO1C, COTL1, CPVL, CREG1, CSF1R, CSF3R, CTNNB1, CTSA, CTSB, CTSC, CTSD, CTSL, CTSS, CTSZ, CXCL16, CYBA, CYBB, CYRIB, CYTIP, DAB2, DBNL, DHRS3, DOCK2, DOCK4, DOCK8, DOK3, DRAM1, DSE, DSTN, EFHD2, EIF3E, EMILIN2, EML4, EMP3, EPCAM, EVI2B, FABP5, FCER1G, FCGR2A, FCGR2B, FCGRT, FERMT3, FGL2, FKBP15, FLNA, FNIP2, FPR3, FTL, FYB1, GK, GLA, GLMP, GLRX, GM2A, GNA15, GNB4, GPNMB, GPR137B, GPR183, GPR65, GPSM3, GRINA, GRN, GSDME, GSTO1, HAVCR2, HBEGF, HCK, HCLS1, HK1, HLA-DMA, HLA-DMB, HLA-DPA1, HLA-DPB1, HLA-DQA1, HLA-DQB1, HLA-DRA, HLA-DRB1, HLA-DRB5, HMOX1, IFI16, IFI30, IGSF6, IL10RA, IL4I1, IL7R, IRF5, ITGAX, ITGB2, KCNAB2, KCTD12, KRT18, KRT8, LACTB, LAIR1, LAMP1, LAP3, LAPTM5, LAT2, LCP1, LCP2, LGALS1, LGMN, LHFPL2, LILRA5, LILRB4, LIPA, LITAF, LPCAT2, LPXN, LRP1, LRRC25, LSP1, LST1, LY96, LYN, LYSET, LYZ, M6PR, MANBA, MARCHF1, MFSD1, MGAT1, MICAL1, MMP12, MMP14, MMP9, MPP1, MRC1, MS4A4A, MS4A7, MSR1, MT1M, MYO1F, MYO1G, NADK, NCF1, NCF2, NCF4, NCOA4, NINJ1, NKG7, NOP10, NPC2, NPL, NQO2, NR1H3, NRP1, NRP2, OGFRL1, OLR1, OSBPL11, OSBPL1A, OTOA, P2RX4, PARVG, PDE4B, PDPN, PERP, PGD, PHACTR1, PIK3AP1, PIK3CG, PLA2G7, PLAU, PLAUR, PLD3, PLEK, PLXDC2, PMP22, PRDX4, PSAP, PTGS1, PTPN6, PTPRC, PTPRE, PYCARD, RAB20, RAB34, RAB42, RAB8B, RAC2, RAP1A, RAP2B, RB1, RENBP, RGS1, RGS10, RGS19, RHOA, RHOG, RNASE6, RNASET2, RNF13, RNF130, RNF149, RNF213, RPL3, S100A9, SAMHD1, SAMSN1, SAT1, SCIMP, SCPEP1, SDCBP, SDS, SDSL, SEMA6B, SIRPA, SKAP2, SLA, SLAMF7, SLC11A1, SLC15A3, SLC16A3, SLC31A1, SLC37A2, SLC7A7, SLC8A1, SLCO2B1, SOAT1, SPI1, SPN, SRGN, STX11, SYK, TBC1D2, TBXAS1, TFRC, TGFBI, THEMIS2, TLR2, TNFRSF14, TNFRSF1B, TPM3, TREM2, TRIM38, TRPM2, TSPO, TTR, TTYH3, TUSC3, TYMP, TYROBP, UCP2, UNC93B1, VMO1, VSIG4, VSIR, WAS, WIPF1, ZEB2, ZNF385A
Column: mmc3.xlsx-macrophage-Gene

Paper: PMC8858708 (part 2 of 2)
